Source: Rummagene, which extracts columns of genes from supplementary tables. Genes are given as human symbols even where the study used another organism, and not in the table's order.

Genes (23): EFNB1, ALX4, SIX2, ZIC1, ERF, RAB23, FGFR1, SMURF1, TWIST1, PTH2R, EFNA4, IGF1R, SPRY1, TCF12, FGFR3, RUNX2, BBS9, FGFR2, SPRY4, SMAD6, BMP2, FREM1, MSX2
Column: v1.xml-Table_II-Gene

Paper: PMC5397362
